Paper: PMC9732137 (part 11 of 14)
Source: Rummagene, which extracts columns of genes from supplementary tables. Genes are given as human symbols even where the study used another organism, and not in the table's order.

Column: mmc5.xlsx-BLCA-Name
Caption: Supplementary data 5
Genes (454): CNN1, ACKR1, PKDCC, FLNA, MKI67, SKA3, BUB1B, ERCC6L, HAND2, KCNA2, MMP1, PDE5A, HMGA2, MFAP2, AKAP12, P2RY14, DUSP1, CACNA1H, SEMA3A, GINS1, FBLN2, VIP, DKK2, VIL1, HAND1, RLN2, FGF2, TCN1, HDAC4, AKT3, ORC1, CLSPN, DES, STIL, HHIP, TPX2, PRPH, TAGLN, CCL2, NDC80, ACTN2, GRM7, MAD2L1, AURKB, HOXC8, RRM2, FOXM1, CDX2, ANXA6, DTL, CCN2, MSLN, KISS1, CCL18, CCNA1, RELN, GNAL, PDZK1IP1, NCAPH, FHL1, MMP9, KLF9, MYRIP, MSI1, CTSE, MUC2, ISG15, LAMC2, TPSAB1, ATP2B4, CACNG4, HOXB9, ANK2, BLM, CFL2, HBEGF, KIFC1, CDCA7, DDR2, HSPB6, MAP1A, ETV4, GH1, ACTN3, OTX1, NCAPG, NCAM1, CALD1, ROR1, PHKG1, UCN2, PTCH1, ZEB1, WNT7A, EREG, SLC15A1, GALR1, BIRC5, SPC24, IGF2, PLK1, KCNB1, KLF4, ADAMTS5, NXPH3, WWTR1, DEPDC1, CCDC80, A2M, UBE2C, F10, RERG, NEXN, NRXN1, WNT2, KIF4A, PGM5, SYNE1, THBS1, AKAP6, FANCA, ADRB3, SYNC, TRIP13, MYBL2, PTGFR, EPM2A, ITPR1, CENPF, NUSAP1, FBLN5, PRKG1, TGFB1I1, IRAG1, CENPA, NR2F1, SALL1, TNS2, COL4A6, NEFL, KRT5, MAPK15, KIF18A, BUB1, PCSK2, ELANE, FGF7, FLNC, PAX8, TEAD1, INHBA, GAL, SIX1, DOK6, ZBTB16, CDH15, CLDN5, ADCY5, CRYAB, AURKA, CACNB2, CTSV, MYL9, MCM10, TNNT1, FBN2, KIF2C, CCL14, MPZ, FXYD1, DCHS1, CCNE2, TPSB2, DMPK, PLAU, LGR5, DCN, SKA1, NTN1, SLC26A3, RGS20, LRRK2, TWIST2, BDKRB1, HSPB7, CCNB2, TBX5, UHRF1, COL4A4, PKD1, PTHLH, KREMEN2, SVIL, CNGB1, HNF4A, SYT12, EPHB1, UGT1A10, GSN, CENPE, IL1RAPL1, TNNT2, NEK2, MUSK, EPHA5, MITF, DLG2, EPHA3, MYCN, E2F2, FZD2, TTK, ZIC2, CLIC3, ADCYAP1, CAMK2N2, FBXO43, ACTC1, APBB1, SCN11A, PRKAA2, TACC3, PPP1R12A, E2F1, CAMK2A, SST, GALR2, KY, SPAG5, DTNA, RAD51, CSTA, HSPB8, CRLF2, PITX2, PLXNA4, CDKN2A, H1-2, MUC16, CCNE1, CDK1, ORC6, AGTR1, HSPB2, GNAZ, STMN1, SFRP1, RAD51AP1, ACTG2, MEIS1, EPHA7, CDT1, UBD, RNF112, GINS2, NLGN1, VIPR2, CDX1, WIF1, PLEKHH2, RUNX1T1, PGR, SCUBE3, RECQL4, CDC20, SPC25, ADCYAP1R1, EEF1A2, BRCA2, THSD4, SPP1, CXCL5, TACR1, MAP1B, FGFR1, CDCA8, KRT14, JAM3, H3C15, EGR1, MELK, GTSE1, PALLD, FGF11, TH, ASF1B, PRSS2, CYP17A1, MPDZ, CDC25A, NTRK3, GADD45B, DMD, JAM2, RNF180, NCS1, CCN5, MYO3A, CMA1, TOP2A, GPR17, TSHZ3, RAPSN, HMMR, TLN1, SLC8A1, TPM2, CDC45, ITGB3, WNT3, AOC3, TGFBR3, SALL4, BOC, KIF20A, FERMT2, GRIA1, MCM2, ACTA1, KCNG1, MYOCD, NFIX, SIM2, ADRA1D, NPR1, SORBS2, CDCA2, BIN1, ITGA1, NR4A1, TRIM63, TPM1, DCT, SOX10, MYT1, IL2, ATF3, MMP11, PDGFRA, TNFRSF11B, GPRASP1, ASPM, CYP1A1, CLDN3, PTGER3, EME1, ESPL1, FBXO32, HJURP, ITGA5, GAS7, KCNQ4, IL6, GRIN2D, PRLHR, NUF2, GNAO1, LMNB1, PPP1R14A, AMBP, CCNA2, EXO1, TAC3, GFRA1, ESR1, HSPA2, GATA6, CNTN1, FAT4, PTH2R, FAM107A, PLK4, TBX1, KCNAB1, ZWINT, PBK, DIAPH3, TK1, NRXN2, CDON, ADRA2A, KIF11, SOD3, ABCA4, FGF10, RSPO1, FOS, NTF3, SMTN, UNC5C, AQP2, SSTR1, MMP13, PRICKLE2, KIF23, SCUBE1, RSPO4, CDCA5, AOC1, CDC25C, TSLP, PCSK9, SERPINA1, PLN, KIF15, COL14A1, RYR2, CKS2, MAPT, ST8SIA2, CXCR2, SLC26A5, PTX3, POLQ, MYLK, EPHA6, LRRC7, SLC2A4, ASB2, SPRR1A, GATA1, KCNMA1, KCNA5, TSPYL2, RGS2, CEP55, HTR1B, PDE4D, BRIP1, GRIN1, TRPC4, PTGS2, CACNA1C, CNTNAP2, TP73, SHH, PRKCB, CHRM2, H2BC11, MYB, TRPC3, GHR, ACKR2, NRCAM, PKMYT1, KCNMB1, PDZK1, CCNB1, PER1, FGF9, RXRG, CCR3, DLGAP5, CDC6

Column: mmc5.xlsx-BRCA-Name
Caption: Supplementary data 5
Genes (559): CLEC4M, KCNJ3, NKX2-5, BMPR1B, FOXP2, GINS2, ADRA2B, ADRB2, RACGAP1, CTRB1, PLK1, MYBPC3, GPLD1, NGB, SPC25, ITGA7, RMI2, CLCA1, NLRP1, HBZ, SERPIND1, CR2, SSTR1, HBB, TRDN, NEURL2, GINS1, CES1, MELK, LDB2, CPM, CDC6, CAV1, MCM10, WT1, BCAS1, ADAMTS1, CACNG4, H2BC11, CDC20, KIFC1, RAB26, FLT3, CDC25C, NCAPH, CHAD, PLIN5, EBF3, MMP12, UBE2T, NDC80, KRT18, CNTFR, FOXO1, TBX2, FGF5, CCNA2, FOXP3, TGFBR3, FUT2, PAX2, TENM1, RAD51, ANGPTL4, MRGPRX2, ROBO3, AVPR1A, KCNJ6, FOXH1, HPN, NR4A3, SLC2A4, ANGPT1, MUC2, CAPN3, FGF7, CCL21, ADM, KRT2, KIF15, INHBA, BRIP1, NUSAP1, ACE2, BMX, ID1, KCNG1, NEK2, H3C15, UBE2C, HTR2A, PROKR1, BMP10, LCT, NLRP7, ADIPOQ, TAL1, MUC13, MYOM2, RET, CSN1S1, LAD1, NR1D1, EPAS1, DDR2, LTA, AURKB, EEF1A2, OPRD1, CRYAB, OLFM3, PAK6, KIF23, GALR1, AKAP5, DEFA3, GP2, STARD10, LEF1, MUC1, TOP2A, SORBS1, LMNB1, HOXA5, LIFR, GATA3, SPC24, ADORA2A, BAMBI, RAB25, CNN1, PROKR2, SLC4A1, EME1, OLR1, AVPR2, CCNE1, VWF, WNT8A, CDT1, LTB, WIF1, ADH1B, PRPH, CXCL11, GNAI1, LACRT, CFD, CENPF, NUF2, PTGIS, PTK6, ACVR1C, BPIFB1, APOA4, ASCL1, KDM5D, CRP, TTN, NPW, GRIN2B, HBEGF, PTX3, TTK, KCNH1, EFNA2, CCR8, RAD51AP1, RPE65, TPX2, RBP4, GSN, NPR1, F2RL3, RUNX1T1, IGFBP1, FGF2, SOX2, CLPS, CMA1, ADAMTS5, TSHB, ANGPT4, PPP1R3A, CCNB2, CCL11, PBK, KIF2C, ARX, TH, BCL6, EXO1, TNS2, GRIA2, FEN1, ALDH1A2, HRC, PROK2, MSLN, CLDN18, ELANE, CDH23, GPR17, MYOM1, PER1, CNTNAP2, GTSE1, MMP13, SPP1, PKIB, MAFF, LRG1, RRM2, VIP, PTPN5, SAA1, GAD1, E2F7, TPO, KIF20A, CENPE, HBG2, EFNA3, STIL, MAPK8IP2, TSPYL2, RASD1, LIPF, LEPR, CDH18, PPBP, KCNA4, HCRTR1, TRH, MYL2, EPHA8, CDC45, TRIP13, TACC1, GPIHBP1, CYP3A4, GRM4, PRDM16, FOXM1, LPL, HOXA4, ESR2, NPHS1, PDX1, AURKA, LHCGR, GH1, CGB7, NGFR, WDR62, ACTN3, RAMP1, ARNT2, INSM1, CCL17, CEP55, CCNE2, ZBTB16, PYY, PLN, CKS2, MCM2, PRL, PAX5, F10, PDK4, AOC1, APCS, NHERF1, KLK3, DTL, FZD4, NELL2, DES, TTBK1, CFL2, GJB3, KCNAB1, CXCL2, HES6, ROS1, DTX1, AVP, TLX1, PRKAR2B, HTR4, CENPA, OXT, MAD2L1, PGLYRP3, ACTA1, RNF112, IL33R, NBPF4, DEPDC1, STMN1, CD19, FLT4, MME, ERCC6L, ESR1, NPPA, TNP1, DLL1, NPBWR1, CCL20, BRS3, CD209, BGN, BIRC5, TACC3, ACTC1, CD24, KCNMB1, ALPP, CDC25A, CTSE, SRMS, KLHL1, H3C12, SV2B, CHRNA1, PKMYT1, MYOC, GFAP, E2F1, GJB2, SCTR, CEACAM8, ECT2, CAV2, GALNT15, NPPB, MUC3A, ORC6, KCNA2, CAV3, COL17A1, BMP2, MYT1, KIT, ODF1, FXYD1, PLA2G2A, CDKN3, TFF1, PACSIN1, MCM4, CLSPN, CYP1A1, ADCYAP1R1, BUB1, CNR1, CDH5, PLAC1, KISS1R, ISG15, PGM5, PPARG, KCNB1, ATAD2, CDKN2A, USP44, OXTR, PGLYRP4, CCR4, CEACAM6, TGFBR2, KCNH2, SCN5A, KCNJ10, ERBB2, PSG1, S1PR1, NPY1R, PKDCC, GATA4, KIF24, CD36, OSR1, IFNG, COL2A1, TXNIP, CEBPA, C4B, PLIN2, HJURP, CCNB1, CLDN19, DMD, E2F2, KLF4, FGF8, NR4A1, KLF2, CKM, F12, DCN, ATP1B2, SERPINF2, FANCI, GPRASP1, PTH1R, TMPRSS6, SKA3, FHL1, HP, FBXO43, CDCA2, BUB1B, PROK1, CXCL13, CASQ2, SIK2, ERG, NODAL, POLQ, MYH3, CXCL10, UBD, PLK4, HOXC11, SDC1, H2AC13, HMMR, UHRF1, FN1, MMP9, KPNA2, AIRE, LIPE, PNPLA2, SNTG2, FOXA1, NOTCH4, BMP6, RGS4, CXCR3, DIAPH3, KISS1, H1-5, TERT, APOB, GNG4, NCAPG, BLM, CCNF, CDCA5, NUP210, F7, ASPM, SYT1, MATN3, GHR, NPAS4, CIDEA, CDCA8, EBF1, NPY2R, DEFA1B, SPAG5, EPO, FFAR3, MYBL2, AOC3, ACKR5, HTR2C, MKI67, PNLIP, KIF18A, ACAN, KCNA5, RECQL4, ASF1B, IGFBP6, PAX3, UGT2B17, MMP1, ESPL1, PRC1, TNNT1, JPH2, KCNG3, INS, CGA, LEP, ZWINT, DLGAP5, HBA1, COMP, DUSP1, RXRG, COL1A1, SKA1, IGF1, EDNRB, SRL, TK1, CENPU, C1QTNF1, AKAP12, FABP4, GINS4, DEFA5, UTS2, CYP17A1, PF4, FCRL4, CXCL9, SIX3, ORC1, KIF11, PMAIP1, IL6, AMY2A, MEIS1, ITGA10, SHCBP1, ZPLD1, ACKR1, CDKN1C, ABLIM3, F3, RASGRP1, ALDH1A1, AGR2, VIL1, NMB, KRT8, CETP, TYMS, IL33, TFF3, E2F8, KCNJ16, NTF4, LHX9, ALX4, KIF4A, TG, C4BPA, PTTG1, GPC3, GALNT6, EZH2, CIDEC, PCK1, CCL7, ADRB3, ANXA1, TACR1, FGF17, PRSS1, CDK1

Column: mmc5.xlsx-COAD-Name
Caption: Supplementary data 5
Genes (816): CLDN1, IL11, PTPRO, GPRASP1, PRKCG, PAX2, DRD2, EPHA6, DBF4, OLFM3, PYY, BUB1B, F12, ATAD2, SEMG1, PHLDB2, IL1RAPL1, NMUR2, NRXN1, CHMP4C, FERMT2, CDH10, SIX2, NDN, RAPSN, PDE4D, CXCL6, CDT1, ECT2, PPBP, BCHE, ZIC2, NTNG1, PKD1, BORA, CASR, RTN4R, SIX3, NME2, TCEA2, CAPN3, MUC6, TLR9, SHCBP1, NCAM1, ADCYAP1R1, GDF5, CDK1, CNTNAP1, CGB5, ITGB3, RGS2, P2RY12, TACR1, TREM2, TF, ADD2, CCNB2, MITF, FNBP1, KLK6, LEP, AJUBA, CUBN, CCNF, FOXI1, HSPB2, FGF10, NRG2, CCL11, NGFR, UNC5D, PLEKHH2, CRP, PER1, BUB1, KLF15, ATP1B2, OTX1, TTK, ACACB, NRXN3, MSLN, AKT3, H4C3, ACAN, TPM2, CHRM4, PTGDR2, BMX, HTR3A, UHRF1, SPP1, GABRR1, MMP7, LEF1, CTRC, ASGR1, CA4, PRKCB, LRP8, KY, CDH23, ARHGEF17, TSHB, TSHZ3, PGR, BRIP1, GCG, FCN2, GABBR1, SCGB2A2, INHBA, GRIK5, GNG3, RLN2, FLNC, NCAPG2, MCM4, ANGPT4, NRG3, PTPRZ1, GRIN2D, CHGA, TRIB3, TSPYL2, TFAP2B, TGFBR3, NEFH, CDKN3, SSTR4, PTCH2, ELANE, TBC1D1, DES, SLC10A2, IL1A, KIF11, HOXB1, TAL1, SLC6A4, LPAR1, LGR5, COMP, FGF20, ROBO3, AXIN2, NOX1, CNR1, KCNMA1, SYN3, ITPR1, TRIM63, HTR4, KCNQ4, SNAP25, ZEB1, GHR, IGFBP6, HRC, AR, CNTFR, CCR8, ORC6, GABRA1, SPC24, DLK1, MUSK, CSRP3, GRIA1, HOXB9, DCT, MFAP4, CACNA1H, ADRA2B, ASPM, NRXN2, SORBS1, CCL26, NLGN2, CDCA2, GRHL2, SLC4A4, AREG, ERCC6L, ROR2, PNLIP, SERPINA1, APOBEC2, USP2, NUSAP1, MUC16, FZD10, NTN1, NPY, UGT2B15, SLC8A1, BMP4, FAM107A, ORC1, SNCG, SORBS2, CDON, CLDN2, CCND1, DMD, NPR2, SOX9, GNAO1, MYLK, HSPA2, AURKB, CKAP2, FGF5, STMN2, ERBB4, BCL6, ADGRB1, NGF, CCNB1, ARR3, GDF7, SCUBE1, TK1, SYT4, NTRK1, GRM6, TNFSF9, LHCGR, ANKRD1, CHRDL2, CHRNA4, KCNAB1, JPH2, NDC80, APBB1, NGB, PGM5, FABP6, LRRC4C, NCS1, KCNMB2, GRIN2A, GNB3, MSTN, CXCL17, PHLDA1, PHYHIP, UCHL1, USP44, ST8SIA3, NCAPG, FGFR2, WNT2, PTK7, UGT2B4, PLK1, ATP2B2, NUP210, LGR6, CENPF, HMMR, KCNA2, MAP1B, EXTL1, ADAMTS1, TFR2, HAND1, OSTN, ANOS1, FGF19, CNTN1, IL1B, GNG4, MPZ, RELN, ITGA5, THRB, TAT, CAMK2A, LDHD, F5, DIAPH3, NEFL, SKA3, EPHB2, PTGER3, CCL2, CTSV, AKAP12, CASQ2, NFATC4, HTR1E, S100B, RSPO1, ETV4, SNCB, RRAD, DMPK, CAV3, H3C12, C1QL1, FHL1, NEXN, JAM2, CYS1, PACSIN1, TCF7, E2F1, DTL, KRT18, CACNA1C, NCAN, USP6, LMO1, CCNA2, SCNN1B, AMPD1, FOXP2, KISS1, HGFAC, CLDN5, LMX1B, SORCS3, CP, PCSK2, FST, TGFB1I1, SCGB1D2, CHRNA3, TPM1, PTPRM, FOXG1, F13A1, FGFR1, PBK, GADD45B, HMGA1, SCG3, KIF2C, PLXNB3, HSPB6, FGG, ACTG2, CCN5, CHST9, SST, TP73, CHAT, GATA4, NRSN1, AHNAK, NPR3, ZWINT, ACTA1, AURKA, CCR10, CENPA, TRIM71, VIPR2, CCKAR, ALB, SYNE1, WNT7B, PMAIP1, CDC6, MELK, POLE2, GFAP, ACTN2, DLG4, MAG, ESPL1, GNGT1, ADRA1A, STEAP4, FGF23, BRSK1, APOB, TNS2, PCNA, NR1H4, ARID3A, FLRT1, PSD, SPTBN2, TNNI3K, PGLYRP3, ZFHX4, ADAM12, ANK2, KIF15, KRT1, CHEK1, KCNMB1, TPX2, GINS2, GRIA4, ASF1B, MYL2, NOVA1, TCN1, RRM2, GKN2, PRC1, OLR1, PPP1R14A, PRPH, LAMC2, BIRC5, KIF23, VSNL1, VIP, GRK1, PF4, UBD, LRRK2, HBZ, PPP2R2B, NLRP1, KIFC1, RCVRN, EYA1, FBXO32, ADRB2, NEFM, GABRG2, SSTR5, DACH1, MMP13, APOBEC1, PDLIM7, HTR2B, EPHA7, DAZ1, MYBL2, SPC25, CAPG, RNF180, PKD2, TACC3, NLGN3, CNKSR2, SFTPD, HAVCR1, GSN, AZU1, GRIK2, HELLS, PTN, PLK4, KDM5D, CCL18, PHOX2A, P2RX1, GINS1, KLKB1, FXYD1, DLG2, SMTN, P2RY14, IGFBP1, TRPC1, STIL, MEIS1, CACNA1A, MET, GPM6B, MYOCD, TOP2A, CDH16, EPHB3, LIPF, KCNQ1, PRKAA2, SLC22A17, PKNOX2, HDAC4, SYT7, RBPMS, EPM2A, TRIM9, GJA3, PDE5A, DLGAP2, UBE2C, CDCA7, TPH1, SCN1A, WNT11, TH, NPPB, KCNE2, KRT27, CAMKV, KCNA5, CRLF1, PTTG1, GFRA1, WWTR1, SALL2, GH1, INSRR, KIF20B, MMP1, ABCB11, KRT36, KIF4A, SLC7A11, CEBPD, PMCH, PRSS2, SPINK1, P2RY1, FGF2, FGF16, REN, IGF2, GINS4, TRDN, FGGY, HBG2, GAS1, CENPE, NR0B2, GRB14, SHC4, TBX5, ATP2B4, HPN, PTPRN, HSPB7, REM1, HMGA2, RECQL4, GTSE1, CGA, CKS2, PTGIS, ZNF382, CENPU, KANK2, FGF22, MYCN, PRRT2, SLURP1, CHRDL1, RAD51AP1, EPB41L3, XKR5, RYR1, LIFR, BRCA2, GRIA2, RORA, FSHR, PKP1, MAP1A, TNNT1, CMA1, NXPH3, PKMYT1, BMP7, PRAME, CNTN2, NUF2, SERPINA5, NFASC, NMBR, MMP11, ADRB3, MME, DDR2, MYF6, MKI67, BLM, ALK, ADAMTS12, PAK6, TENM1, SLC22A11, POLR1G, RYR2, MMP10, ZFPM2, CRYAB, CHAF1B, TNNI3, HOXA4, EFNA3, SCUBE2, CCKBR, CDC20, NPR1, RPH3A, NR4A3, HJURP, MRGPRX2, KIF18A, CLPS, TFF1, MSX2, SOX4, GNAZ, TRPC4, CALD1, FANCA, SIX1, KCNN4, SFRP1, CDC25C, MPDZ, GALR1, KIF5C, PGLYRP4, NLGN4X, CDCA5, CHRM2, SEMA6D, CCNA1, ELAVL4, SYT6, HAND2, F7, PLEKHO1, CACNB2, CDCA8, CNN1, PRKG2, TNFRSF11B, RXRG, NPPA, UTS2, PTPRS, MMP12, SLC1A2, SNCA, COLQ, NLGN1, FFAR1, FLNA, CTF1, CXCL12, AKAP6, MAPK10, RFC3, ACTN3, JAM3, SOX10, CTSG, LMTK3, AGTR2, HTR3B, NCAPH, MAD2L1, USP26, EEF1A2, S100P, FANCB, SHH, HTR2C, CENPH, ITIH4, RNF43, TNFSF11, CUX2, CNTNAP2, REG1A, UBE2T, PTX3, NOS1, MTUS2, MYOC, GPR17, WNT9A, H1-5, RIT2, SERPINA3, CTRB1, MAPT, CARD11, LMNB2, DEPDC1, FOXM1, TICRR, WNT7A, GFRA2, BEX4, RMI2, SKA1, H2AC4, SORD, PLAU, DDN, GRIN2B, HBB, HSPB8, KLK3, KCNA4, MDFI, CAV1, TRIP13, KLC3, CEP55, ANKS1B, SERPINB5, FANCI, DLGAP5, GRIK1, EPHA5, SPAG5, RSPO2, KPNA2, MMRN1, BOC, GDNF, PDX1, LRRC7, RNF112, WDR62, MMP8, FGF7, MYL9, FKBP5, RHO, CHRNB4, RUNX1T1, CLSPN, MMP9, RAD51, GDF1, PTTG2, CXCL5, ACKR1, NPPC, CDKN2A, MCM2, IL17A, L1CAM, CDC25A, MMP3, LCN2, MCM10, DIRAS3, HSPA1A, DZIP1, WFIKKN2, ASB2, HPGDS, CYP3A4, SVIL, GLI3, KLF9, P2RX2, NTRK3, RND2, SERPIND1, PHKG1, GZMB, ZBTB16, KIT, PTPN5, FOXP3, ITGA2, KCNH2, GNG8, FOXA2, EXO1, SYNC, NPY2R, SLC26A5, GRB7, LMNB1, EREG, PAK3, TTLL6, EPHA8, PALLD, CDC45, GAP43, NMU, NME1, AMPH, PI4K2B, TCAP, WWC1, GRIA3, MYH2, NEK2, NOX5, BAAT, RAD54B, MAGEA11, SYN2, PCSK1, ADCY5, POMC, AGER, KCNE1, GNRH1, GABRR2, FEN1, KIF20A, DTNA, COL4A6, CACNA1B, NXPH2, HSPB3, TNFRSF9, GNG7, GAS7, PLN, BAMBI, FGF17, BRCA1, CXCL8

Column: mmc5.xlsx-ESCA-Name
Caption: Supplementary data 5
Genes (420): SOX4, CREB3L1, NEB, ONECUT1, PPBP, PCDHA1, PTGDS, LCT, ALX1, AGR2, REG4, ADAM12, HOXD13, RSAD2, F2R, CLEC4C, MYL2, NPBWR1, NPW, BAAT, GATA6, PAX2, DAZ1, CTRB1, BAMBI, CYP1A1, SLC2A2, GRP, KRT15, PIK3CG, AGT, CFHR4, IGFBP3, LOX, VCAN, FCGR3A, HNF1A, KISS1R, GUCA2A, CDK6, KRT17, P2RX1, ANGPT4, TNFRSF11B, KCNB1, MUC2, ANK1, NLRP10, HNF4A, NKX2-1, PLOD3, SPINK5, DEFA3, DSC1, IAPP, F2RL2, FCRL4, MIA, MTTP, CNR1, CLPS, CCL18, KCNJ3, NR1I2, LAMA1, MEP1B, PAX3, SI, UGT2B17, SOX9, NTS, NTRK3, TGFBI, ITGA4, SHH, TNFSF11, PTH, ISG15, IFI6, MFAP2, KRT8, WNT11, CXCL8, HBB, IFNG, KRT2, NFATC4, APOE, PRG2, CIDEC, IL1B, CNGB1, CCL7, NR1H4, PIM1, CNN1, PROX1, SLC7A11, KCNJ6, INHBA, SSTR5, TP53I3, FGF22, PDX1, CCL3, KCNA5, COL1A1, COL1A2, PCDHGB1, FCN2, CXCL10, AFP, FABP6, CYP26A1, PIK3AP1, EFNA2, TGM1, IL12A, KISS1, AIM2, CDH17, IFIT2, DES, MYCN, SIX1, CACNA1E, IDO1, GRIN2D, NT5E, ROS1, P2RX2, EPHB1, MDK, DEFA1B, PF4, CRP, GPC5, BOLL, APOA4, CLCA1, KIR2DL4, SYT1, IL2RG, FGF4, COL2A1, MMP15, MYOC, ACAN, ITGA6, CHRNA1, NR0B2, CASP14, NPPA, HOPX, DACH1, CXCL13, FGF20, ACKR1, FGF23, CDKN2A, FCER1G, WNT2, PLEKHB1, GABRR1, ITGA11, TRIM63, GLI1, PTK6, SCGB1D2, MAGEA11, MEP1A, FZD2, MMP11, MAPT, PLAUR, TNC, TSPAN1, STRA6, NPHS1, ALX4, SLC22A9, CXCL9, RSPO1, MMP7, APOB, CREB3L3, NEUROG2, UGT2B7, PRL, GP6, GLI2, HOXA10, NRCAM, CD86, CIDEA, CXCR2, IFIT1, ALAS2, CXCL2, SPP1, UTS2, REG1A, WT1, CCL20, H4C3, NHERF4, SERPINA1, MMP3, ANXA1, FABP2, DPT, VIL1, SLC26A3, CTSE, FN1, MAS1, ETV4, NR5A2, GATA4, DMBX1, EPHA7, CALCR, ODC1, ANKS4B, FGFR4, SYT14, NLRP7, OTX2, PROC, AHR, FCGR2A, TRIM71, IL12RB2, IL2RA, MMP9, MMP12, CCL5, IFIT3, NEK6, DLX2, ABCA4, FOXA2, DDI2, PCK1, UPK3B, PDZK1, HAMP, RRAD, ADD2, CCL8, RXRG, FNDC3B, EPHB2, GALNT6, APOC2, BGN, CFTR, EPHA8, MUC16, MMP8, KRT18, ACVR1C, ZIC1, ACTN2, APOBEC1, PCSK2, OLFM3, CXCR3, HBZ, FOXE1, HMX3, HNF1B, NEUROG3, GC, TF, UCHL1, SYT16, CDX1, S100A8, TTBK1, GRPR, NKX2-5, RBP4, CSF2, GATA1, PTGS2, AKR1C4, ABCC2, MUSK, SRMS, CYP2B6, MMP20, CXCL6, HBG2, PTHLH, GPX3, SCGB2A2, ABCG8, PITX1, LRP2, ANO1, CCL19, NECAB2, PTH1R, IRF8, IHH, LOXL2, ITGB4, MYBPC3, LMX1B, CCNA1, EIF2AK2, F5, PTPRO, CYP4F12, PRKCG, MARCKSL1, UPK1B, CMA1, GAST, CRIPTO, COL4A1, PIGR, PPP1R1B, FLG, LYPD3, DSG2, CDX2, PTPRJ, TFAP2B, BRDT, HOXA9, PLS1, KCNG3, NR0B1, ACTA1, EPO, MMP1, TFF1, CASP5, IGFBP1, HNF4G, NPC1L1, TOP2A, MMP13, FHL1, GATA3, MET, USH1C, MSLN, H3C15, FGF19, HOXC8, EDN3, ATP1A3, OTX1, ATOH1, RAB3B, ELANE, ALOX12, CCR8, TTLL6, MME, TPM2, IL11, NOS2, LGR5, ZIC2, MYOZ1, A1CF, ABCG5, RUNX3, MUC6, TET1, MSX2, S100A9, SST, STAT1, BST2, UTS2R, GH1, SPRR1A, DSPP, NPB, DRD1, LIN28B, LUM, GUCY2C, GNGT1, FBN2, PSMB9, CXCL5, OLR1, PLAU, GRM5, DISP2, CTSG, AGRN, BOC, P2RX3, SERPINE1, FOXO6, CXCL11, LIPF, NOX1, COL5A2, SLCO4C1, GPRASP1, MAFA, GJA3, SLC40A1, DPP4, SLURP1, ITGA7, VTN, H1-1, NTRK2, HOXC11, PTH2R, NETO1

Column: mmc5.xlsx-KICH-Name
Caption: Supplementary data 5
Genes (508): FGF12, BMPR1B, WNK3, CCL17, FGL1, GRIA1, CNGB1, FGG, GRM1, ANXA13, DTX1, SCN8A, CCL20, SPINK5, AKAP5, SERPING1, ABCC6, CREB3L1, DLGAP2, COL26A1, FGFR3, TNC, MYO5A, FHL2, EPHA4, HNF4G, LEFTY2, ITGB6, ALB, GRIN1, ANGPT1, CAV1, PCK1, ANPEP, STK39, KRT5, FXYD1, LRRC7, C1S, PAK3, IL20, ORM1, FBLN5, PMAIP1, BAIAP2L1, PDZK1IP1, IGFBP6, NTS, VIL1, KCNIP2, APOA1, HTR3B, HRG, LIME1, NEDD4L, C4A, CTSV, HABP2, PRTN3, PLCB1, AURKA, HR, RAB3A, SALL2, DLGAP5, AGT, CFTR, PTPRO, SLC12A2, CRHR1, NOS1, ABCA4, TOP2A, NTF3, EMID1, MYOZ1, CDC25C, TWIST2, F11, LEFTY1, CEP126, HEY1, ANOS1, ANKS4B, NPC1L1, KL, FGFR4, SHH, TNNI1, CALB1, KCND3, DOK6, CCL2, PLAU, SLC26A8, DEFA1B, S100A8, TRPV1, GNG4, PTPRJ, DRD1, AFP, C4BPB, GRIA4, TPX2, FOXP1, C4BPA, SLC6A4, PRSS3, SLC9A3, KCNJ16, ADRA2A, PRKCD, UCN2, RGS4, PLAAT4, NTRK2, RALA, MAP1B, SSTR3, EFHC1, ACTA1, DPP10, DES, PTGDS, SOD3, ADCYAP1R1, MTTP, CD19, CREB3L3, TRIM2, ITGA6, CYP8B1, CDKN2A, MST1, SCNN1B, SIX1, HBA1, PYY, SLC22A6, TNNI3K, CAMK2A, SLC26A3, EPO, PON1, OTC, TBC1D1, ITIH4, KCNJ10, SHANK1, COL14A1, UNC5D, KCNJ11, CAMK2B, IGF2, IRS2, CRH, GLI2, F3, CYP4F12, ART1, TPPP, SFN, TRPV5, WNK4, SFRP1, FGB, GP5, GRIK1, CDT1, PDZK1, CLDN19, DBF4, DAPK1, EDARADD, UHRF1, TMPRSS11D, SLC22A1, BGLAP, GLI1, CP, APOD, KLK4, LBP, PAK6, CLDN2, ELANE, S100A9, TYRO3, ONECUT2, IGF1, CDCP1, KLHL3, KLK3, EDN1, SCNN1G, FERMT1, GAS1, CDO1, EDAR, GJB2, RASD2, RIMS1, KCND2, AOC1, NTRK1, HNF1A, LOXL4, PTGIR, ITPKA, ALAS2, ARAP1, PHKA1, CXCL2, GNB3, HBB, ADORA1, HBE1, CXCL1, BST1, SYT4, CKB, CHRM4, E2F1, GNGT1, TM7SF2, ABCC2, CLDN3, HTR3A, PRSS2, GDNF, TEK, CTRC, C4B, VWF, GP6, STRA6, TRPC7, GPC5, HP, VTN, GJB3, ACKR1, NPY1R, TRIM63, CASP14, FGFBP1, SERPINF2, PROZ, OXT, ACTN3, NPPA, NKX6-1, MMP8, FOXA1, VEGFB, USH1C, APOA2, GATA1, HTR4, SCN1A, CACNA1E, KIFC3, AVPR2, SLC12A3, UNC5A, DTNA, CUBN, BPI, ADCYAP1, PLTP, SHBG, SLC2A2, ADRB2, MUC2, MET, ADCY1, DAO, EPS8, NRXN1, CYP26A1, NR1I3, SERPINA3, PTPN5, FBLN1, BUB1, CLDN18, CYP24A1, ST14, SCTR, VIP, EYA1, SYTL4, FGF14, ENPEP, C1QL1, IRX1, PBK, PLA2G2A, AKAP12, PRRT2, RASGRF1, AFF3, CNTN1, CCK, PPARGC1A, SLN, REN, TTR, COMP, KLK13, FOXA2, SLC2A4, KRT14, UGT1A1, GPM6B, APOC1, NR2F1, CAV2, E2F8, CYP2C8, SERPINA4, LRRK2, KLK2, KEL, KCNH2, C5AR2, CDH2, KIT, NR1H4, MAG, TRPV3, FGF7, PLAT, FOXI1, FLT3, MOB1B, PAPPA, COL2A1, PTX3, SERPINE2, HSPA1A, HGFAC, FOXC1, NLGN3, NGEF, AGR2, NHERF4, TFAP2B, GPSM2, ROS1, PROX1, S100A1, LRP2, TNNC1, KCNA2, NCS1, CNTN2, MYOC, ROBO3, TAGLN, CDK5R1, EDN2, POU5F1, AMPH, SSTR2, TTK, SPAG5, ZDHHC23, CCN2, BSN, WT1, PGR, DCN, G6PC1, BLK, AQP2, NR0B2, PDGFRA, GATA6, PRICKLE2, KLKB1, ADAM2, SLC12A1, FGF17, MYH7, GPR37, NRXN2, DGKI, PPP1R14A, PLCG2, POU2AF1, SERPINC1, FGF18, HNF4A, NFE2, HHIP, IL18, PGC, CRYAA, PLG, CD9, PRLR, TTBK1, F2, IRX3, EEF1A2, GATA5, CCL11, SDC2, EPHA7, ATP7A, ALDOB, SERPINA1, KNG1, NR1I2, UGT2B7, MIA, NTN1, GJB1, TG, MAFA, CXCL14, CYP2B6, PDP1, GDF6, CDH7, MT3, AGER, GFAP, ADRB1, COL9A2, ASCL1, C7, WNT2B, RBP4, SLC6A3, WNK2, CYP2C9, SLPI, FZD10, TH, UMOD, IGFBP2, STAP1, NPR1, DRD5, GFRA1, TRPC3, TFPI, CKM, CCDC17, NRXN3, CLGN, NPHS2, PTCH2, SERPINI1, NEB, FABP2, MAP2, CACNA1I, CTSD, PROS1, RAB27B, CXCL12, AVPR1A, PODXL, IL20RA, KLK1, PROC, NGFR, KNDC1, GRIN2B, AHSP, CR1, VCAM1, MUC20, ABCB1, CNTNAP2, NTRK3, CAMP, SLIT2, UGT1A9, CYP3A4, CFD, SLC12A5, PTGIS, FGF1, PYGB, RAB29, VDR, NPHS1, DACH2, FGF5, CD22, LGALS3, DCC, FGA, FGF9, PRKCQ, ESR2, SAMD11, C1R, CLDN16, FOXM1, WNT2, ITPR2, MYO10

Column: mmc5.xlsx-KIRC-Name
Caption: Supplementary data 5
Genes (360): HECW1, KLRK1, PSMB9, ZP2, CENPA, CCL11, PNLIP, KIR3DL2, CLDN16, HLA-DQB1, CCR6, PLEKHB1, KIF4A, TLR8, AFP, UHRF1, NOS1, CRP, PAPPA, PLK2, DAZL, LDHD, GPM6B, CXCR3, CEL, HLA-DQA2, GRIK5, CLDN19, OPN4, GATA3, CNTN1, CDCA2, ESM1, C1QA, CD244, AQP2, TF, ERBB4, GJC1, RUNX3, TP73, PLG, IL2RB, FGA, NTRK1, LCP2, IL12RB1, CDK5R2, HLA-F, CAV3, RAB25, SCTR, AMY2A, FOXM1, BMP7, SFTPA2, NXPH2, CD3D, VWF, CD86, DNASE1, CD27, PKP1, PRF1, SKA3, ALPI, GRPR, PSCA, L1CAM, CCND1, DLGAP2, CCL20, LSP1, IFNG, GNGT1, MYBL2, CCL5, FGF1, BDNF, E2F8, TREM1, BRS3, FBP2, VIM, FGF11, CA10, RASD1, HLA-DQA1, F2, MYLK3, PFKP, RSPO1, GP2, KNG1, COL4A3, IRS4, EPGN, CXCL11, FCER1G, SPTB, PNLIPRP2, SCN2A, SCGB3A2, TFAP2A, KIR3DL1, LOX, ESRRG, HJURP, APBB1IP, NMB, ITGB6, LTA, INSRR, CALB1, CD247, MMP9, MCHR1, PGF, PROZ, TYROBP, FCGR1A, HRG, EPHA3, ITGAL, AVP, KRT13, SPTBN2, ZPBP, WNK4, TNFAIP6, MCM10, LGR5, NKX2-5, TBX5, CCR8, MARCO, TREM2, SCNN1A, VEGFA, COL4A6, RNF43, PMCH, IL12RB2, PCK1, GZMB, FN1, CHGA, BPI, FGF17, CD80, LIPF, TNNI1, GATA4, PIP, FBP1, TNNC1, CSRP3, CDC45, UTS2, TFAP2B, ACTA1, LY86, FGB, NRXN1, PRSS2, HP, TH, MEP1A, SYT1, PROC, SLC12A1, KLRC2, CCL18, CD3G, DRD2, SPRR1A, SASH3, NPHS1, ACAN, TMPRSS6, UMOD, VCAN, BIRC5, PSG1, CNKSR1, C1QB, P2RX3, CD3E, CA9, SLC12A3, TRPV6, KIF20A, CALCA, NCR1, CDKN2A, HLA-DPB1, CTSS, CD36, RASD2, EGF, ROS1, FGF4, MYL2, SEMA6D, NPHS2, MMP13, CTLA4, COL4A4, CCR5, DLL4, MKI67, TRPV5, BIRC3, ANGPT2, PROX1, SCARB1, CHRNA1, POU5F1, TOP2A, NKX2-2, ALB, AGR2, SOSTDC1, GDF6, CDC25C, HLA-G, ITGAX, SLC6A4, CHRNA4, ESRRB, SLC4A1, PTX3, TRAT1, COL4A1, SNX20, DACH2, COL4A5, NFASC, SST, GALNT3, DCN, CXCR4, SERPINE1, GRIK2, TRPM6, AVPR2, KLHL1, COL1A1, CAMK2A, PTPRN, TFR2, MARVELD2, FOXD3, CD8A, PITX1, C7, SLA2, TERT, SIX1, ITGAD, ANK1, CR2, FGF9, HTR6, NOG, SPDEF, CXCL10, CHRND, CD180, CPAMD8, OLIG2, USP44, AURKB, NETO1, SH2D1A, CR1, IGFBP3, E2F2, FCGR3A, TNFSF14, KRT1, HLA-DQB2, TNFSF9, NRG3, APOH, CLPS, SPI1, CAV1, EPHA5, H2AC13, CXCL13, ANXA4, TNFRSF9, DAZ1, SERPINA5, P2RX2, HLA-DPA1, F11, RHOH, CTSE, MAP3K15, E2F7, LILRB1, CD2, CRYAA, WT1, PCSK2, DPT, CTSV, PDGFRA, SSTR5, FASLG, SELPLG, RXFP4, FGG, ADM, FGF10, PRDM16, PTGDS, CFHR4, C3, CD8B, CXCL9, SLC1A3, PPP1R1B, KIR2DS4, MSR1, ADD2, TJP3, LTK, PTTG1, CCL4, HMX3, ADIPOQ, MASP1, TACR3, C1QC, NR0B2, AHNAK2, DACH1, TSHR, SFTPA1, PDGFD, BMPR1B, ITGB2, TYRO3, EFNA3, CXCL5, TLR7, TAC1, SKA1, FGFBP1, CP, CAV2, GFI1, BPIFB1, CD70, CSPG4, SCNN1B, ACKR2

Column: mmc5.xlsx-KIRP-Name
Caption: Supplementary data 5
Genes (344): CALB1, DEFA3, TLR7, ITGAX, RRM2, BPI, NOS3, AGTR2, C1QA, SLC12A3, CCKAR, PCSK1, CREB5, KIF20A, COL4A6, VIP, AVPR1A, UHRF1, CLPS, HBB, PNLIPRP2, PPP1R14A, CA9, HRH1, WNT5A, TFAP2B, MYOC, GNG8, ADIPOQ, KRT13, SNAP25, APOH, DNM1, CR2, NCAPH, RBP4, ADCY2, PTPRO, RIMS2, GNB3, HRG, F11, TBXA2R, CEACAM8, ANK1, F12, NXPH2, TIMP3, GJA3, GATA3, NR4A2, CDK5R2, LDB2, CLDN19, GABRR1, NOS1, TYR, ALOX5, EEF1A2, ANGPT1, F2RL3, ANK2, CCKBR, PRKCG, RAPGEF4, TBX2, IL33R, NHERF2, PKMYT1, RASD1, PGR, CPAMD8, OXGR1, MASP1, E2F1, DAZL, PLN, DCC, BIRC5, SPTB, CTSS, TRPM6, SSTR2, LRRC4, NR1I3, PKNOX2, FLT4, CGA, HOXB1, TNFSF9, UCN2, ITGB2, C3, SLC12A1, SCNN1B, HJURP, HCRTR1, FGF7, SOCS2, NOTCH4, CALCA, CHRM3, SST, ZPLD1, IFI27, TNNT1, DRD1, SLPI, C7, KCNJ6, TYRP1, GRM5, PTX3, LY86, CXCL5, RAMP3, PLCG2, CLEC5A, HBA1, DCN, NEUROD1, STRA6, ITIH4, HCRTR2, KRT1, DEFA1B, KNG1, GNA14, LPL, TRIM9, PKD2L1, AMPH, DSG1, GRIA2, DTL, ALK, PCK1, LCN2, GPIHBP1, NR0B1, KDR, CD180, CRYAA, NES, KIF4A, KRT27, TRPV5, MKI67, MYLK3, TRPV6, CLDN3, WNK4, PITX1, LPA, AGTR1, SLC4A1, ANGPTL1, TACR1, MDK, WT1, GRM1, NPHS1, MET, CASR, LIPF, NFASC, SCUBE1, TRIM63, CXCL6, TAL1, KCNJ9, GP2, CTSV, RDH12, CSRP3, NR4A1, NTF3, REN, CAV3, TTK, ATP2B2, LMO1, PODXL, AURKB, MUC16, KCNC4, TNFRSF9, ST8SIA6, TYROBP, MYCN, CENPA, LHX9, PCSK9, NRXN1, MYBL2, MYL2, IL12RB2, AMY2A, ACTA1, P2RX2, LRRK2, ERBB4, ITLN1, CAMK2N2, NPY2R, C1QC, TEK, GDF5, EPO, MYOZ1, FCGR1A, TYRO3, FGF1, NTNG1, DNASE1, TNNI3, CDT1, TNNI1, TRDN, FBP2, SPTBN2, ADRB1, CNN1, FCGR3A, KLHL3, PYY, AQP2, TTR, PPP1R3A, IL19, FZD1, FGF9, ESRRG, EREG, ALB, PTGER1, TMPRSS2, NMUR2, PLAT, CDKN1C, PGLYRP1, CDC45, HGFAC, AHNAK2, IL20RA, APOC2, CCK, KCNQ1, TIE1, GC, DLK1, CDKN2A, NPHS2, BDKRB1, TREM1, MUC20, PAPPA2, LDLR, ANXA1, RXRG, RDM1, SKA3, BMPR1B, OLFM3, GH1, FGF10, SH3GL3, GRHL2, LGR5, NTRK1, ASF1B, SLC8A1, BBC3, CHRNA4, FOXA1, PLG, NMU, PDGFRA, TREM2, BUB1, TRPC6, GHR, SRCIN1, ABCA4, H2AC13, NR0B2, FGF5, GYPA, SERPINC1, C1QB, MAFA, SCUBE3, H1-4, SELP, PRSS2, PTPRB, VIPR2, TACR3, HRC, CNTN1, CAMK2A, KLK5, ITGAD, VCAN, PDGFRB, NTRK3, TOP2A, MMP9, DGKI, PNLIP, GATA2, CA10, MCM10, EGF, RSPO1, PSCA, ERG, CD300LF, DLGAP2, CEACAM1, SCTR, FBP1, CRYAB, IGFBP5, CLDN16, PTGIR, CLEC3B, ADCY1, KCNE1, BDKRB2, TNNC1, INSRR, GABRA4, EPGN, ROS1, EPHB3, MSLN, DAZ1, CLDN1, TRPC3, PTGER3, CASQ2, SEMA6D, S1PR3

Column: mmc5.xlsx-LIHC-Name
Caption: Supplementary data 5
Genes (299): NCAPG, REG1A, SPRR3, ACTN2, E2F1, CDC45, ADRA1A, INS, E2F7, PRSS2, TRIM16, PRKAA2, COL9A1, MATN3, UBD, NKX2-1, MELK, CNR1, GPR17, CXCL12, CDH17, OMG, PKMYT1, HAVCR1, MMP12, MAD2L1, AURKB, SLC4A1, CDC25A, SPRR1A, FPR2, ZWINT, PDX1, CENPA, FUT2, CA9, DCC, HMMR, ALPI, ADRA2B, HMGA2, ESR2, SOSTDC1, CKB, CEP55, ADIPOQ, CCNB1, CRP, SCGB1D2, STK39, CENPU, ADORA1, GMNN, AMPD1, FBXO43, CSF3, SIX1, KIF23, CCR8, CCNB2, CLPS, MAG, RMI2, TPX2, HBA1, EME1, KREMEN2, CDCA2, KRT1, SLC12A1, CXCR2, USH1C, TRIM71, CHRM5, FOXM1, TOP2A, TK1, HOXA10, ROS1, MAPT, PRC1, SLC12A5, CDT1, FCN2, LCN2, NCAPH, NEK2, MAP3K15, MEP1A, CALML5, PHEX, MPO, DLK1, CXCL2, UBE2C, MYH2, NTF3, BIK, HOXB9, E2F8, CCNA2, RECQL4, UGT1A10, CDKN3, RGS20, ERCC6L, NRCAM, CDCA8, TRIP13, CD24, CEACAM3, AURKA, SFTPA2, REN, PNLIPRP2, RHAG, USH1G, MMP7, MISP, TH, RAD51, ASF1B, DEFA3, GNAZ, CHAF1B, IDO1, MKI67, RRM2, PRTN3, EGF, BUB1B, TP73, DIRAS3, CACNG4, MYBPC3, MAFA, CHRNB4, CXCR1, GYPA, STMN1, UTS2, CRHBP, GTSE1, CLDN4, TYMS, MCM10, PTHLH, PITX2, SNCG, PLK1, MYL2, CDC20, SHCBP1, LINGO1, EXO1, ESR1, NTS, EPHA5, SFTPA1, TIMD4, FOS, CDCA5, SCGB2A2, SAA1, CDH13, SERPINE1, DIAPH3, GUCY2C, CTSV, CAPN3, GRIN2A, C1QL1, NPPA, NKX3-2, F2RL3, CLSPN, PPBP, PITX1, MYCN, RACGAP1, H2AC13, MS4A3, FGF19, CXCL5, PNLIP, KIF18A, BMP7, WNK4, BCAS1, ECM1, SOX9, BLM, NUF2, GPR35, HGFAC, COMP, CALCA, CHRM2, DKK2, COL2A1, CDC25C, HBB, PTTG1, SKA1, CDKN2A, NTRK3, PTGS2, LIPF, NQO1, AGR2, KIF11, SOX2, SFN, SKA3, ETV4, RASGRF1, ASPM, BUB1, HGF, CAMP, BIRC5, SIX3, DEFA1B, KIF4A, PBK, CDX2, CSF3R, SPC25, AHSP, EPHB1, OTX1, DBH, MYBL2, TERT, SFTPB, CKM, GNAO1, NR4A1, HBG2, GRM6, SOCS3, CDKN2C, ADCY1, CENPE, DACH1, GUCA2A, PRL, TTK, NR0B1, ORC1, RAD51AP1, CDK1, KIF20A, VWF, KIF15, HJURP, CHRNA3, LEF1, SPC24, SPDEF, DES, PTH2R, CCNE1, TFAP2A, ACTA1, PGC, BDKRB1, CENPF, H1-5, CTNND2, EPHB2, SPP1, KIFC1, ADAMTS13, TGM3, NDC80, ADRA2C, DTL, AZU1, KIF2C, ELANE, TTN, CAPG, FGF23, SYN3, DLGAP5, DEPDC1, LPA, DKK1, MMP9, MCM2, KRT13, CDCA7, HMGA1, PKIB, UHRF1, NPFFR2, CRX, CXCL14
